Paper: PMC11446443 (part 2 of 2)
Source: Rummagene, which extracts columns of genes from supplementary tables. Genes are given as human symbols even where the study used another organism, and not in the table's order.

Column: pone.0298472.s001.xlsx-Table_S11-Gene
Genes (495): NUCLEOLIN, DDX6, ABI1, HCLS1, ATP5F1E, RPL32, COX6A1, NDUFC2, ANKRD11, HNRNPL, SRP14, SMC4, CD63, BCL11B, CLIC1, CEP350, RPS29, CD48, GMFG, CYBA, SPOCK2, SLK, BAZ1B, COX7A2, LSP1, MRPL57, DDX24, RPS23, SRSF7, SLC2A3, FUS, VPS4B, MLLT6, TMSB4X, PRP4K, SPCS3, MAF, HSPA5, CCL5, PTMA, PTPRC, HIF1A, GOLGA8A, CD8A, PNISR, HLA-E, RABAC1, GPS2, LYST, MYL6, COX5B, NDUFB8, RPS10, FNBP1, RACK1, HLA-DPB1, BBX, RPL23A, VIM, ZC3HAV1, PCBP2, HBB, HSPA9, RANBP2, ID2, SUB1, NDUFA13, EFHD2, B2M, NAP1L1, CLEC2B, SRSF5, BLTP1, CAPZA1, DUSP2, PFDN5, CHD2, RPS28, RPL6, TXNIP, STK17B, TLE5, CALM2, CST7, RPL28, GNG2, RABGAP1L, ZNF211, CIB1, CAST, JUNB, RB1CC1, SAT1, KLF2, S100A10, SPEN, PMAIP1, HLA-DRB1, GZMA, ARL6IP1, PSMA7, HSPE1, PPP4C, SSR4, RC3H1, TNRC6B, RPS4X, PPIB, PRDM1, TMA7, GRB2, TPM3, RPL27, STK4, HNRNPH1, RPS17, GLS, EEF1G, TNKS2, RPL24, RPL19, ACTG1, CENPC, RPL12, SCAF11, RPSA, TNFRSF1B, EWSR1, APRT, ARHGDIB, PRRC2C, RPL41, ATP11B, SNRPD2, SON, NPM1, ARL4C, ARHGAP45, ACTR2, ITGAL, AKAP9, GPATCH8, CHD1, TPT1, TGFB1, UBA52, HNRNPA2B1, RPL11, RPS18, PHF3, TPR, VMP1, ITM2B, HLA-F, PSMB8, ANAPC16, FYB1, WASF2, KLF6, PRKCH, RNF213, RPS19, SUMO2, RPL3, HMGB1, CDC42SE1, EIF3A, UBB, HLA-A, COX6C, BTF3, NOP53, RPL26, SFPQ, RPS25, TUT7, RIPOR2, CD8B, KLRG1, XRCC5, H2AZ1, FTL, N4BP2L2, CD74, PSME1, PYHIN1, MYL12A, C6orf62, NIN, MBNL1, TNFAIP3, PPP2R5C, UBC, SET, RPL35A, RIOK3, TOB1, PUM2, SRRM2, LDHB, RPL23, NDUFA12, RPL13A, NCBP2, THOC2, YPEL5, HLA-DRA, NKG7, NUFIP2, CLPTM1L, GNLY, CD44, JUN, RPL29, KMT2A, CELF2, RPS21, RPS2, MDM4, NCOR1, SERF2, IKZF3, DDIT4, HLA-B, GABARAP, MARCHF6, VAPA, UBXN4, RPL10, ASB8, H4C3, GAPDH, SRGN, WHAMM, COX6B1, NDUFA1, RPS15, IFITM1, RPL27A, ZC3H15, U2SURP, ISG20, BUB3, RHOT1, SKP1, CWC15, HNRNPK, RPL18A, RPLP2, GCC2, RPLP1, RPS11, RPL39, CLK3, ATM, SYNE1, PIP4K2A, RPL36AL, EIF5A, HCST, TIAL1, RPL9, PPP1CA, CALR, ETS1, ADGRE5, PDCD4, SYNCRIP, C9orf78, UBXN7, PFN1, YME1L1, RPS27A, BCLAF1, FAU, RPS13, FTH1, CCSER2, CALM1, RPL34, NME2, DDX5, COX4I1, CD47, RPL21, CCNI, RPL15, DNAJB1, RAP2B, UQCR11, RPL5, RPS24, TLE4, CFLAR, LITAF, HLA-DPA1, SERPINB9, TBCB, RPL14, IFI6, ITGB2, S100A6, TSC22D3, OST4, HSP90AA1, RPL8, YBX1, UPP1, LIMD2, DIAPH1, SP100, RPLP0, KMT2E, COXFA4, RPL10A, RPL18, LRRFIP1, UTRN, RPS6, EML4, ZRANB2, NOC3L, PDIA3, KPNB1, NR4A2, SERBP1, RPS9, RPL17, MPHOSPH8, CD69, TMX4, PIK3R1, ITGA4, PTPRCAP, ATP1B3, SEC61G, TMSB10, GADD45GIP1, RBM39, RPS15A, RPL38, RPL4, MIF, RPS27, RESF1, BIN2, GNAI2, ARRDC3, CD3D, RPL31, ACTB, BTG1, ZNF292, RO60, RPL7A, RPS5, IDS, FLNA, RBM33, PNRC1, SF3B1, MAN1A2, NACA, ITSN2, RPS3A, CSDE1, CXCR4, SMCHD1, PHIP, EZR, COPB1, PSMB4, DUSP10, SLC38A1, ARL6IP5, CNBP, RAD21, CALM3, CIRBP, GZMB, MKNK2, IFITM2, EEF1A1, PTP4A2, NLRC5, AHNAK, ARPC5L, HELZ, ANXA1, SMARCA5, MAP3K8, LIME1, CLEC2D, ATP5F1D, GZMH, RSL24D1, SF3B2, RPS20, ARPC2, CRIP1, CFL1, GNAS, RNF19A, ATXN7, SCAND1, CDC42SE2, CD52, C11orf58, HADHA, S100A4, NR3C1, DNAJC3, SRSF11, CCND3, RPS8, CYRIB, H3-3B, TERF2IP, GGNBP2, CDC42, SAP18, SEC11C, LBR, RPS14, EIF1, COPE, CCL4, TRPM7, MAP3K12, RPS16, AKAP13, JUND, SF1, RBM3, YWHAZ, TRAF3IP3, LCP1, MACF1, CNOT6L, RPL37, AOAH, RPL36, SRSF3, UQCRB, CD5, MSN, SRSF2, ZEB2, TRA2B, ELOC, RPS4Y1, MYCBP2, CD96, CCNL1, EIF4G2, DDX3X, HLA-C, TMBIM6, DAZAP2, MATR3, ATP5MG, SH3BGRL3, TAPBP, RPL13, EEF1D, JAK1, ARF6, RPL37A, RPL36A, ELOB, TMEM123, SMC5, GUK1, ATXN1, RPS3, REST, LAPTM5, RBM25, HERC1, RPL35, LCK, OSBPL8, SYNE2, NFKBIA, ANKRD12, OGA, PPDPF, ERBIN, RPS12, RPL30, ZFP36L2, ATOSA, EEF1B2, PPIA, PABPC1

Column: pone.0298472.s001.xlsx-Table_S16-Gene
Genes (442): BCL11B, CDC42SE1, GNAS, RSU1, BPTF, COMMD6, CITED2, RPL27, APOBEC3F, IQGAP1, SETX, RPL26, ZFP36L2, MDM4, S100A4, EIF4G3, CD74, UBE2D2, ZEB2, PARP14, PPP2R5C, HNRNPR, LSP1, RPS2, RPL12, CCL4, CCL5, CD96, NKTR, SRSF2, COX7A2, AKAP13, FYB1, TRAF3IP3, RPS15, PSMB4, H3-3B, SRSF11, DDX5, TLE4, TPM3, FRYL, CELF2, RPL18, DDIT4, RPL3, SSR2, RPS12, ATP5F1E, APRT, RPL35, HMGB1, RPS10, RSL1D1, BBX, EIF4G2, NFKBIA, FLNA, RPL10, SLC38A1, HNRNPA3, RPL35A, DOCK11, FGFBP2, RPS4X, CELF1, CLIC1, LUC7L3, CYRIB, GZMH, ESCO1, TMX4, RPLP0, YBX1, PTP4A2, NDUFA3, CFLAR, BCLAF1, GABARAP, COX4I1, GOLGA7, PRRC2C, MYL12A, RPL5, PSME1, GPATCH8, SMARCA5, EIF5A, ZBTB1, TRA2A, ARPC2, NOC3L, ACTR3, KPNB1, NOP53, IFI27L2, ANKRD11, HLA-C, PTPRC, PSMA7, RPL19, COX5B, AKAP9, ELOC, CARD16, LRRFIP1, CD44, IFITM1, GOLGA4, CLEC2D, HNRNPH1, GAPDH, CCNI, EMB, PUM2, RPL17, CHD1, EEF1D, NHERF1, ZBTB7A, HNRNPK, CALR, ATP5F1D, TLE5, RPL36A, B2M, HLA-F, DAZAP2, RBM25, CYTH1, RPL38, PLAC8, ARHGAP25, RPS27A, HLA-DPB1, NISCH, ANKRD44, RNF213, C11orf58, EMC4, ANKRD17, RPL10A, CDC42SE2, MIF, PPP1R12A, RAP2B, PNRC2, ATXN1, NPM1, COPE, RPS24, JUN, RPS8, NAP1L1, CD3E, EVL, PARP8, NKG7, PCNX1, HLA-DRA, RPL13, COPB1, CLPTM1L, SFPQ, CNBP, IL32, CFL1, HNRNPDL, SF3B1, KLF6, SRRM2, CD48, S100A6, CYBA, HSPA9, CD52, PABPC1, ACTR2, PFDN5, SON, CALM1, LIME1, POMP, MBNL1, MARCHF6, KMT2E, GTF3A, ADD3, NUCKS1, CCNL1, TIAL1, TMEM123, HSPE1, YWHAZ, HNRNPL, BTG1, PDCD4, RPS6, FUS, PPIB, RESF1, SNRPB, TRMT112, TMBIM6, CAP1, RPL8, RPL24, NIPBL, RPS14, RPLP2, RPL22, RPL4, RPS18, PNRC1, ANKRD12, IFI6, ARL4C, PRMT1, LCP1, CD69, RPS23, EIF4A2, TPT1, MPHOSPH8, MYCBP2, OGA, RPS29, CNOT6L, ATP5MG, RPL23, SSR1, RPL6, HERC1, ZC3HAV1, TMA7, RPL28, LCK, SERP1, FTL, RPL23A, RPL7A, RPL34, TMSB4X, MACF1, TRAM1, ATP11B, MBP, RACK1, TOB1, HMGB2, RPS28, CD8B, HSP90AB1, MAPK1, RPL13A, SUN2, SLAMF7, EMP3, RPS27, SRP14, ARL6IP1, RPL32, STK4, SPPL2A, U2SURP, CCSER2, PIK3R1, ATM, RBM3, RPL36AL, ACTG1, GNLY, RPL39, ACTB, RPL15, RPLP1, DDX6, ISG20, EZR, HLA-B, PPDPF, SYNE1, RPL18A, ID2, PRF1, TMSB10, LSM14A, RPS20, SCAF11, ITGAL, SET, C9orf78, ATP1B3, CD63, UQCR10, RPS9, HLA-DPA1, CTSC, VPS13C, JUNB, PHIP, RAP1B, UTRN, ANKRD36C, LGALS1, SAT1, RPL36, MATR3, HLA-E, XAF1, EML4, RPS11, GLS, RPS19, BUB3, RAD21, DECR1, RPL37, RPL31, RPS25, PTMA, NACA, ASH1L, CEP78, UBA52, WIPF1, FAU, EFHD2, EEF1A1, CDC42, PSMB2, ITM2B, COX6C, HLA-A, ENO1, RO60, TUBGCP6, PPP1CA, NDUFB2, RB1CC1, SNRPD2, PHF3, GADD45GIP1, BLTP1, EWSR1, AHNAK, OST4, RPL37A, SH3BGRL3, PFN1, HNRNPA2B1, UBXN7, TNRC6B, CD2, ARHGAP30, RPL41, HSP90AA1, PDIA3, NDUFB8, VIM, ANAPC16, RPS5, CHD2, HBB, NDUFA13, PSMA1, TNFAIP3, XPO1, HCST, SKP1, DNTTIP2, NLRC5, EIF1, FTH1, RIPOR2, YME1L1, PCBP2, DOCK2, ZNF207, CD3D, UBB, RPL30, SMC4, SRGN, RPS13, JAK1, HSP90B1, TXNIP, CD8A, RPL11, ARHGDIB, SERF2, H4C3, TNFRSF1B, RABAC1, SUB1, FYN, RPS21, RBM39, UBC, PRP4K, RPS4Y1, NDUFA12, SYNE2, ETS1, PNN, ANXA1, PSMB6, RUNX3, GUK1, PTPRCAP, PSME2, PYHIN1, RPS3, GCC2, DUSP2, TAPBP, MYL6, GZMB, NIN, RPS17, MYH9, SRSF5, ADAR, RPL27A, SSR4, CIRBP, HLA-DRB1, PSMB9, RPS16, ITGA4, SMCHD1, PLEK, GZMA, WASF2, IKZF3, HINT1, NR4A2, ATP5MF, CST7, NCOR1, DDX3Y

Column: pone.0298472.s001.xlsx-Table_S17-Gene
Genes (389): SF3B5, RPL35A, PPIB, UBA52, CD74, HSP90AA1, DUSP2, OGT, HNRNPK, YWHAZ, PLAAT4, SNRPC, APOL6, THEMIS, RO60, PTP4A2, GUK1, S100A4, ATP6V1G1, GNG2, CHCHD2, RPL39, NACA, SAMD3, PSMA1, ATRX, VIM, SARAF, CD69, SRGN, EIF1, KPNB1, ITGA4, RPL5, IQGAP1, RBM27, TPM3, RPL31, RBM39, RPL10A, GNLY, RPS4X, USP15, CST7, MARCHF6, RPL38, EEF1G, UQCR10, RPL27, SYNCRIP, ARPC5L, BTG1, EEF2, NIN, RPL13, SRSF2, LCK, RPS27, FTL, RPL32, CORO1A, CDC42, H4C3, STK4, H3-3B, CALR, MYL12A, EML4, CAST, AKAP13, IRF1, RPL15, RPL13A, NR4A2, RPL3, TAPBP, IFI6, RPS18, ELF1, HLA-B, CCSER2, EIF5A, RPL37, PSME1, RPL26, CCL5, HCST, RESF1, OGA, MYH9, FLNA, WAC, SMCHD1, ANXA1, ACTG1, PABPC1, CIRBP, CLDND1, RPL19, ANAPC16, AIMP1, CLEC2D, SCAF11, RPL11, RPL17, RPS23, MAP3K12, EIF3E, AKAP9, CBX3, RNF213, UBXN1, TOMM7, HNRNPM, ZNF292, CD44, TMA7, RPLP0, SUB1, H1-4, ARF6, SLC38A1, FYB1, HLA-C, UBC, PPP2R5C, RPL27A, RPL23, RPL36, HLA-A, IER2, RPS21, AP2M1, RPS3A, RPL4, HNRNPC, ATP5F1E, RB1CC1, TLE5, CALM1, RPS17, RPS15, RPS11, GPCPD1, TSC22D3, HMGB1, PPDPF, RPL28, CCL4, LCP1, HNRNPH1, RPL29, CFL1, SH3BGRL3, CD63, RPS16, ARRDC3, HFE, RPS25, TSPO, RPL30, RBM4, NOP53, RPS9, RABAC1, RBM3, RPS10, SON, RPS24, RORA, TBCB, SPN, RPLP2, COX6C, JUNB, TAP1, KMT2E, RPL8, TCF7, ARL4C, CYBA, BIRC6, PSMB2, PPP1R12A, ADAR, COTL1, S100A10, TES, AHNAK, EWSR1, GMFG, FUS, PTEN, SRRM2, PTPRC, MIF, PFDN5, ARID4B, NUCLEOLIN, SET, EPB41, CD164, RPL18A, HNRNPU, TNFAIP3, GNAS, PIK3R1, PRPF40A, EEF1D, HNRNPDL, GZMB, ETS1, FBXO33, TXNIP, SYNE2, HSP90B1, RPL36A, HLA-F, CDC42SE2, CLK1, OAZ1, RPL35, BCLAF1, FTH1, HNRNPA2B1, ARHGDIB, NPM1, RPS8, UTRN, RPL34, SYNRG, COPA, RPL6, GAPDH, NDUFA12, RABGAP1L, SKP1, CDC42SE1, C9orf78, PNN, IFITM1, TMSB10, CD3D, TSPYL2, DDX6, AKNA, EVL, RPL9, U2SURP, CAPZB, BCL11B, RPS27A, ATP5ME, NOC3L, RPL23A, MATR3, CD96, PRKCH, GADD45GIP1, TLE4, FNBP1, CNBP, FGFBP2, JAK1, CD48, VPS13C, CNOT6L, CD8A, CFLAR, YBX1, WIPF1, PCBP2, RACK1, HNRNPL, NDUFA13, RPS19, TMSB4X, MLLT6, RHOA, TGFB1, RPL7A, CD84, MBNL1, NKG7, RBM17, PRRC2C, PPP1CA, LAPTM5, MZT2B, S100A6, RPL14, B4GALT1, IKZF1, ACTR2, RPS15A, UQCRB, CLIC1, RPS13, RPS29, RBFOX2, RPLP1, NCOR1, RAD21, SF3B1, H2AZ1, CXCR4, PNRC1, TMBIM6, ITM2B, ACTB, COX6B1, LSM14A, KLF2, CCND2, HSPA5, GCC2, MSN, EEF1A1, HNRNPA1, MYL6, CD8B, TPT1, STK17B, NKTR, BUB3, ZNF331, RPL10, IL32, MDM4, EIF5B, CELF2, ZFP36L2, RPS2, PMAIP1, STK17A, SSBP4, RPS4Y1, GZMH, RPS6, FKBP8, RPS20, KPNA5, NDUFB11, PTMA, DDX5, LITAF, TRNP1, RPL37A, FOS, HLA-E, PCBP1, RPS14, ANKRD12, GLS, ARGLU1, CLPTM1L, RPS5, DCAF7, RPL12, PIP4K2A, LRRFIP1, BCL2, CD52, RPL36AL, RPS7, PCM1, B2M, SYNE1, RPS3, KLF6, RPS28, JUND, RPL41, UBB, SNRPD2, SERF2, CKLF, ARPC2, KLF9, DUSP1, RPS12, IFITM2, COMMD6, RPL24, SSR4, PFN1, MACF1, PSMA7, DAZAP2

Column: pone.0298472.s001.xlsx-Table_S18-Gene
Genes (400): RPL36A, RPLP1, ACTG1, RPL8, RNF213, EIF4G3, XRCC5, SLC38A1, CD74, BRWD1, TRA2B, IFITM1, MAF, PRSS23, RPS8, TCIRG1, UTRN, CREBRF, RPL18A, GAPDH, CALM1, CCNL1, YWHAZ, ARL6IP1, AP2M1, PUM2, ARF6, C6orf62, RBM3, NUCLEOLIN, RPS5, AKAP13, RPL7A, RPL10A, GUK1, SRP14, TGFB1, CLPTM1L, CYBA, ACTB, HLA-E, AHNAK, UBC, TLE5, UBB, RPS3, IKZF1, ZNF292, PTPRC, RPL27A, RPS12, NDUFB8, SUB1, COX6C, PIP4K2A, RPL32, TMA7, HLA-B, HNRNPU, RPL19, RSU1, CRIP1, MYL12A, MBNL1, LY6E, RPS10, SRRM2, PAIP2, CAST, DEK, RPS13, CIAO1, ITM2B, PPIA, RPLP2, HNRNPH1, CALM2, RPL23A, BTG2, RNF168, ATP6V1G1, AK3, LDHB, SLTM, PPIB, ITGA4, RPS16, TRIR, PRMT1, ZEB2, ATP1B3, RPL37, ATRX, PRP4K, RPL12, KMT2A, TMSB10, BCL11B, COXFA4, EEF1A1, CDC42, TXNL4A, SUN2, NDUFA13, SPON2, RPL23, TMBIM6, LYST, BTG1, DAZAP2, EEF1B2, CD63, SRSF11, DUSP2, PTMA, CHLSN, DDX21, FLNA, DDX5, RAD21, ATM, SH3BGRL3, CEP350, NAP1L1, COPB1, NCOR1, AKAP9, TOB1, RPL39, CFLAR, RAD23B, ZFP36L1, PABPC1, SRSF2, GCC2, TPT1, HNRNPL, IL7R, RPS27A, RPS9, PCBP2, TAPBP, PSME1, FTL, PNRC1, CD8A, PPP4R2, ARPC2, RPL36AL, MCM8, CD96, PSMA7, RPS4Y1, GZMA, ISG20, PRF1, ZFP36L2, GADD45GIP1, MATR3, TMSB4X, TCEA1, SRSF7, HNRNPA1, EZR, EEF1G, PLEK, KLF6, HNRNPK, HNRNPDL, OAZ1, TRNP1, MBP, SF3B1, CCL5, CCND3, SMCHD1, IFITM2, FUS, TNRC6B, YWHAQ, RPL29, CD44, HADHA, EIF4A2, S100A4, NACA, PYHIN1, HNRNPUL1, TRAF3IP3, RPS24, PSMA1, FGFBP2, RPS23, MLLT6, ATP5F1E, EIF5A, EEF1D, PFN1, COX6B1, HLA-DPB1, RACK1, NPM1, EIF1, KIF2A, TNRC6C, UBA52, GNAS, ARHGDIB, RPS28, RPS3A, PARP8, HP1BP3, CLIC1, UQCR11, SNRPD2, RPL14, CLEC2D, TCF7, CD8B, RPL13A, CD2, SERF2, UCP2, RPL11, STK17B, ANXA1, SF3B6, HFE, HNRNPA2B1, GIMAP7, JUND, RPS2, RPL35, NDUFB7, NDUFB2, RPS11, RPS14, BIN2, TXNIP, RESF1, S100A6, JUNB, IFI6, HSP90AA1, LAPTM5, RAP1B, RPL38, HMGB2, RPS4X, COX5B, RABAC1, COX7A2, CD52, ADAR, APOBEC3F, RPS6, GZMB, RBFOX2, RPL41, WAC, TPM3, HMGB1, LCK, HSP90B1, SLAMF7, CNBP, STK4, ARPP19, CST7, CCDC12, PSMB4, PPP1R12A, CDC42SE2, RBM8A, MRPL57, LRRFIP1, ST6GAL1, ANKRD11, RPS25, TPST2, RPL37A, RPS19, SPCS3, GPATCH8, ACTR2, RPL27, FRYL, SCAF11, RPS27, GOLGA7, TBCB, CD53, GMFG, MRFAP1L1, RPL17, EMP3, MYL6, NFKBIA, CFL1, TLN1, RBM39, PRKCB, NR4A2, BUB3, HSPA5, HINT1, DDX17, CCL4, RPL3, COMMD2, NHERF1, RPL31, FNBP1, TNFAIP3, RPS15A, SYNE2, TSC22D3, CCT3, ADGRE5, RPL36, CCSER2, ATP5PF, PDCD4, RPS17, RPS21, GNLY, TRA2A, EDF1, BTF3, RPS29, SAT1, RPS20, EWSR1, TMEM107, PHIP, DIAPH1, TSPYL2, IFI16, VIM, H3-3B, ATP2B4, ATP5IF1, DOCK2, HSP90AB1, RPL10, FYB1, CDC42SE1, NOC3L, RPL30, IKZF3, RPL34, CKLF, FYN, ANKRD12, EMB, GZMH, H4C3, NDUFC2, MSN, PPP2R5C, C11orf58, YME1L1, CALR, CNOT6L, RPL35A, SRPK2, PTP4A2, FOS, RPL13, RPL6, HCST, PTPRCAP, RPS15, RPL26, RPLP0, RPL5, IL32, ARL4C, JAK1, CD3D, SET, KMT2E, HLA-C, RPL15, NKG7, RPS18, JUN, C19orf53, ANAPC16, SYNE1, PSMC3, ETS1, EEF2, SKP1, RPL4, B2M, HLA-A, ITGAL, RPL28, CAPZA1

Column: pone.0298472.s001.xlsx-Table_S19-Gene
Genes (153): ARHGDIB, RPL36, YWHAZ, RPS2, JMJD1C, RPL37, PTMA, CD44, RPL32, RPL12, RPL35, RPL15, CDC42, UBA52, NDUFA13, RPL13A, RPL27, B2M, PFN1, PNRC1, RPL19, HLA-A, CALM1, EEF1A1, KLF6, RPS3, UBXN7, SUB1, RPS19, NR4A2, LRRFIP1, RPL8, RPS20, ANXA1, TOMM7, EML4, RPL36AL, ANKRD12, RPS27A, HLA-C, RPS25, RPL4, RPS5, RPS8, RNF213, HLA-B, CYBA, TAPBP, H3-3B, RACK1, RPLP2, RPS18, GZMB, SH3BGRL3, TSC22D3, RPL34, JUN, NKG7, UTRN, EEF1D, RPS12, ACTB, NAP1L1, CDC42SE1, EIF4G2, ZFP36L2, CFL1, ACTG1, SLC38A1, GZMH, PTPRC, RPS17, IL32, CD74, RPL11, RPS15A, PABPC1, PSMA7, TMSB10, RPLP1, FTL, RPS16, CD52, CD8A, RPS11, NDUFB8, TPT1, RPL10, AKAP9, RPL6, PPP2R5C, RPL31, DAZAP2, EIF1, RPS21, GNLY, RPS27, RPL23, DUSP2, RPS14, RPL35A, PSME2, SARAF, RPS24, RPL38, ETS1, KMT2E, RPS9, CCNL1, MYL6, RPL27A, ARPC2, HBB, VIM, IFITM1, MBNL1, RPS6, TXNIP, LCP1, RBM39, SRGN, SYNE2, HNRNPL, RPL28, RPL30, PIK3R1, RPL14, HSP90AA1, RPL26, CCL5, RPS4Y1, COX6C, JUNB, NPM1, CLPTM1L, RPL5, RPS29, H4C3, TMSB4X, TSPYL2, RPL13, TNFAIP3, RPL17, NOC3L, HFE, HNRNPA2B1, HLA-E, RPL39, IFI6, RPL36A, BTG1, HNRNPH1, RPL37A
